Gene lists read by software from the paper's tables and supplementary files (Rummagene). Names were converted to human gene symbols, whatever the organism studied; row order is not kept.

Genes (34): AHSG, AMBP, ANXA2, APOA1, APOA2, APOA4, CPN2, DCN, F12, FGA, FGB, FGG, FMOD, GLO1, HP, HPX, HRG, ITIH1, ITIH2, ITIH4, KLKB1, KNG1, LRG1, LUM, ORM1, PGAM1, PZP, SERPINA6, SERPINC1, SERPINF2, TKT, TPT1, YWHAE, YWHAG
Column: 40478_2022_1398_MOESM8_ESM.xlsx-Common_changes_Human_vs_Mouse-Table_S7_Commonly_changed_proteins_in_AppNL-F_NL-F_and_AppNL-G-F_NL-G-F_mice_vs_NC_MCI_AD_abnormal-amyloid_normal-tau_subjects
Caption: + t − human subjects (Table 1, Additional file 7: Table S6, Additional file **8**)  Additional file 8: Table S7. Proteome comparison of AppNL-F/NL-F and AppNL-G-F/NL-G-F mice vs NC/MCI/AD (abnormal-amyloid/normal-tau subjects)

Genes (81): A2M, AGT, ALDOA, APLP1, APLP2, APOE, APP, ATP6AP1, B2M, BCAN, BLVRB, CA3, CDH2, CFH, CHGA, CHGB, CHL1, CLSTN1, CLU, CNTN1, CNTN2, COCH, CPQ, CSF1R, CST3, CTSB, CTSL, CTSS, CTSZ, CYCS, DBI, DKK3, ECM1, EFEMP1, EPDR1, FAM3C, FBLN1, FN1, GM2A, GOT1, GPI, GPLD1, HEXB, IGFBP2, IGFBP4, LDHA, LGALS3BP, LSAMP, LY6H, NBL1, NCAM1, NELL2, NPC2, NPPC, NPTX1, NPTXR, NRCAM, NTM, PAM, PENK, PIK3IP1, PKM, PLTP, PSAP, PTGDS, PTPRN2, PVALB, QSOX1, SCG2, SCG3, SCG5, SEMA7A, SERPINF1, SEZ6L2, SOD1, SPARCL1, SPOCK1, SPOCK2, SPP1, TCN2, VGF
Column: 40478_2022_1398_MOESM8_ESM.xlsx-Common_changes_Human_vs_Mouse-Unnamed_1

Genes (44): AHSG, AMBP, ANXA2, APOA1, APOA2, APOA4, C3, CA1, CA2, CFL1, CKM, CPN2, DCN, F12, FABP3, FGA, FMOD, GLO1, HPX, HRG, ITIH1, ITIH2, ITIH4, JCHAIN, KLKB1, KNG1, LRG1, LUM, MB, MIF, ORM1, PGAM1, PRDX1, PRDX2, PRDX6, PZP, SERPINA6, SERPINC1, SERPINF2, TPM2, TPPP3, TPT1, YWHAE, YWHAG
Column: 40478_2022_1398_MOESM8_ESM.xlsx-Common_changes_Human_vs_Mouse-Unnamed_2

Genes (84): A2M, AGT, ALDOA, APLP1, APLP2, APOE, APP, ATP6AP1, B2M, BCAN, C4B, CA3, CDH2, CFD, CHGA, CHGB, CHL1, CLSTN1, CLU, CNTN1, CNTN2, COCH, CPQ, CSF1R, CST3, CTSB, CTSL, CTSS, CYCS, DBI, DKK3, ECM1, EFEMP1, EPDR1, FAM3C, FBLN1, FN1, GM2A, GOT1, GPLD1, GSN, HEXB, IGF2, IGFBP2, IGFBP4, LDHA, LSAMP, LY6H, NBL1, NCAM1, NELL2, NPC2, NPPC, NPTX1, NPTXR, NRCAM, NTM, PAM, PENK, PGAM2, PIK3IP1, PKM, PLTP, PSAP, PTGDS, PTPRN2, PVALB, QSOX1, RNASE4, SCG2, SCG3, SCG5, SELENOP, SEMA7A, SERPING1, SEZ6L2, SOD1, SPARC, SPARCL1, SPOCK1, SPOCK2, SPP1, TCN2, VGF
Column: 40478_2022_1398_MOESM8_ESM.xlsx-Common_changes_Human_vs_Mouse-Unnamed_3

Genes (33): ACTA1, AHSG, ANXA2, APOA1, APOA2, APOA4, CFL1, COL1A2, CPE, CPN2, DCN, ENO1, F12, FGG, FMOD, GAPDH, GPX3, GRN, HPX, LRG1, LUM, MDH2, NUCB1, ORM1, PGAM1, PGK1, PHPT1, PZP, SERPINA6, SERPINC1, TPPP3, TPT1, YWHAE
Column: 40478_2022_1398_MOESM8_ESM.xlsx-Common_changes_Human_vs_Mouse-Unnamed_4

Genes (76): AFM, ALDOA, APLP1, APOE, APOH, APP, ATP6AP1, B2M, BCAN, CA3, CDH2, CFD, CFH, CFI, CHGA, CHGB, CHL1, CLSTN1, CLU, CNTN1, CNTN2, COCH, CSF1R, CST3, CYCS, DBI, DKK3, ECM1, EFEMP1, FAM3C, FETUB, FN1, GM2A, GOT1, GPI, GPLD1, IGFBP2, IGFBP4, IGFBP6, LDHA, LSAMP, LY6H, MAN2B1, NBL1, NCAM1, NELL2, NME2, NPPC, NPTX1, NPTXR, NRCAM, NTM, PAM, PENK, PGAM2, PIK3IP1, PKM, PLTP, PSAP, PTGDS, PTPRN2, PVALB, RBP4, SCG2, SCG3, SCG5, SELENOP, SERPING1, SEZ6L2, SOD1, SPARCL1, SPOCK2, TCN2, TF, VGF, VTN
Column: 40478_2022_1398_MOESM8_ESM.xlsx-Common_changes_Human_vs_Mouse-Unnamed_5

Genes (35): AFM, AHSG, AMBP, APOA1, APOA2, APOA4, AZGP1, C4B, CFI, CP, CPN2, CTSA, CTSD, DCN, F12, F2, FGA, FGB, FGG, GC, GLO1, HRG, IL1RAP, ITIH2, KLKB1, KNG1, PGAM1, PLG, PZP, SERPINC1, SERPINF2, TKT, TPT1, YWHAE, YWHAG
Column: 40478_2022_1398_MOESM8_ESM.xlsx-Common_changes_Human_vs_Mouse-Unnamed_6

Genes (86): A2M, AGT, ALDOA, APLP1, APLP2, APOE, APP, ATP6AP1, BCAN, CA3, CADM4, CDH2, CFH, CHGA, CHGB, CHL1, CKM, CLEC3B, CLSTN1, CLU, CNTN1, CNTN2, COCH, COL1A1, CPQ, CRTAC1, CSF1R, CST3, CYCS, DBI, DKK3, ECM1, EPDR1, FAM3C, FBLN1, FN1, GM2A, GOT1, GPI, HEXB, HSPG2, IGFBP2, IGFBP4, LDHA, LSAMP, LY6H, MDH2, NBL1, NCAM1, NELL2, NPC2, NPPC, NPTX1, NRCAM, NTM, NUCB1, OGN, PAM, PARK7, PCOLCE, PCSK1N, PENK, PGK1, PIK3IP1, PKM, PLTP, PRNP, PTGDS, PTPRN2, PVALB, QSOX1, RELN, SCG2, SCG3, SCG5, SEMA7A, SERPINF1, SEZ6L2, SOD1, SPARCL1, SPP1, TCN2, TPI1, TPM2, VGF, VIM
Column: 40478_2022_1398_MOESM8_ESM.xlsx-Common_changes_Human_vs_Mouse-Unnamed_7

Genes (47): AFM, AHSG, AMBP, APOA1, APOA2, APOA4, AZGP1, BLVRB, C3, CA1, CA2, CAT, CFI, CFL1, CP, CPN2, CTSA, CTSD, CTSZ, DCN, F12, F2, FABP3, FGA, GC, GLO1, HBB, HRG, IL1RAP, ITIH2, KLKB1, KNG1, LGALS3BP, MB, MIF, PGAM1, PLG, PRDX1, PRDX2, PRDX6, PZP, SERPINC1, SERPINF2, TPPP3, TPT1, YWHAE, YWHAG
Column: 40478_2022_1398_MOESM8_ESM.xlsx-Common_changes_Human_vs_Mouse-Unnamed_8

Genes (90): A2M, AGT, AKR1B1, ALDOA, APLP1, APLP2, APOE, APP, ATP6AP1, BCAN, CA3, CADM4, CDH2, CFD, CHGA, CHGB, CHL1, CLEC3B, CLSTN1, CLU, CNTN1, CNTN2, COCH, COL1A1, CPQ, CRTAC1, CSF1R, CST3, CYCS, DBI, DKK3, ECM1, EPDR1, FAM3C, FBLN1, FN1, GM2A, GOT1, GSN, HEXB, HSPG2, IGF2, IGFBP2, IGFBP4, LDHA, LSAMP, LY6H, MDH2, NBL1, NCAM1, NELL2, NPC2, NPPC, NPTX1, NRCAM, NTM, NUCB1, OGN, PAM, PARK7, PCOLCE, PCSK1N, PENK, PGAM2, PGK1, PHPT1, PIK3IP1, PKM, PLTP, PRNP, PTGDS, PTPRN2, PVALB, QSOX1, RELN, RNASE4, SCG2, SCG3, SCG5, SELENOP, SEMA7A, SERPING1, SEZ6L2, SOD1, SPARCL1, SPP1, TCN2, TPI1, VGF, VIM
Column: 40478_2022_1398_MOESM8_ESM.xlsx-Common_changes_Human_vs_Mouse-Unnamed_9

Genes (37): ACTA1, AHSG, APOA1, APOA2, APOA4, AZGP1, BLVRB, C4B, CAT, CFL1, CP, CPE, CPN2, CTSA, CTSB, CTSD, CTSL, CTSS, CTSZ, DCN, ENO1, F12, F2, FGG, GAPDH, GC, GPX3, GRN, IL1RAP, LGALS3BP, PGAM1, PLG, PZP, SERPINC1, TPPP3, TPT1, YWHAE
Column: 40478_2022_1398_MOESM8_ESM.xlsx-Common_changes_Human_vs_Mouse-Unnamed_10

Genes (83): AK1, AKR1B1, ALDOA, APLP1, APOE, APOH, APP, ATP6AP1, BCAN, CA3, CADM4, CDH2, CFD, CFH, CHGA, CHGB, CHL1, CKM, CLEC3B, CLSTN1, CLU, CNTN1, CNTN2, COCH, COL1A1, CRTAC1, CSF1R, CST3, CYCS, DBI, DKK3, ECM1, FAM3C, FETUB, FN1, GM2A, GOT1, GPI, HSPG2, IGFBP2, IGFBP4, LDHA, LSAMP, LY6H, MAN2B1, NBL1, NCAM1, NELL2, NME2, NPPC, NPTX1, NRCAM, NTM, OGN, PAM, PARK7, PCOLCE, PCSK1N, PENK, PGAM2, PIK3IP1, PKM, PLTP, PRNP, PTGDS, PTPRN2, PVALB, RBP4, SCG2, SCG3, SCG5, SELENOP, SERPING1, SEZ6L2, SOD1, SPARCL1, TCN2, TF, TPI1, TPM2, VGF, VIM, VTN
Column: 40478_2022_1398_MOESM8_ESM.xlsx-Common_changes_Human_vs_Mouse-Unnamed_11

Genes (8): CNTN1, DKK3, FAM3C, FN1, NELL2, NTM, PIK3IP1, SPARCL1
Column: 40478_2022_1398_MOESM8_ESM.xlsx-Common_significantly_changes-Unnamed_1

Genes (6): DKK3, FAM3C, NELL2, NTM, PIK3IP1, SPARCL1
Column: 40478_2022_1398_MOESM8_ESM.xlsx-Common_significantly_changes-Unnamed_3

Genes (12): APLP1, CNTN1, CYCS, ECM1, FAM3C, FN1, GM2A, GOT1, LSAMP, NBL1, NPPC, SPARCL1
Column: 40478_2022_1398_MOESM8_ESM.xlsx-Common_significantly_changes-Unnamed_7

Genes (9): APLP1, CYCS, ECM1, FAM3C, GM2A, LSAMP, NBL1, NPPC, SPARCL1
Column: 40478_2022_1398_MOESM8_ESM.xlsx-Common_significantly_changes-Unnamed_9

Genes (53): ACTA1, ACTG1, AHSG, CALR, CFL1, CKB, CLEC3B, COL1A1, COL1A2, CPE, CPN2, DCN, ENO1, FABP3, FGB, FGG, FMOD, GAPDH, GLO1, GRN, GSTP1, HP, HSPA5, HSPA8, ITIH2, LDHB, LGALS1, LRG1, MDH1, MDH2, MIF, NUCB1, OGN, ORM1, PARK7, PCSK1N, PDIA3, PEBP1, PFN1, PGAM1, PGK1, PPIA, PRDX1, PRDX2, PRDX6, PZP, SERPINC1, TKT, TMSB4X, TPI1, UBC, YWHAE, YWHAG
Column: 40478_2022_1398_MOESM7_ESM.xlsx-All_proteins-Table_S6_Whole_proteome_comparison_of_AppNL-F_NL-F_and_AppNL-G-F_NL-G-F_mice_vs_NC_MCI_AD_abnormal-amyloid_abnormal-tau_subjects
Caption: CSF alterations observed in a + t − human subjects (Table 1, Additional file **7**)  Additional file 7: Table S6. Proteome comparison of AppNL-F/NL-F and AppNL-G-F/NL-G-F mice vs NC/MCI/AD (abnormal-amyloid/abnormal-tau subjects)

Genes (27): AFM, ALB, APOH, BLVRB, CA3, CFI, CTSA, ECM1, F5, FETUB, FHL1, GPLD1, LY6H, MAN2B1, NPTXR, PENK, PLG, PTPRN2, RBP4, SCG2, SCG3, SERPINF1, TCN2, TF, TTR, VGF, VTN
Column: 40478_2022_1398_MOESM7_ESM.xlsx-All_proteins-Unnamed_1

Genes (88): A2M, AGT, ALDOA, APLP1, APLP2, APOD, APOE, APP, ATP6AP1, AZGP1, B2M, BCAN, C4B, CDH2, CFD, CFH, CHGA, CHGB, CHL1, CLSTN1, CLU, CNTN1, CNTN2, COCH, CP, CPQ, CSF1R, CST3, CTSB, CTSD, CTSL, CTSS, CTSZ, CYCS, DBI, DKK3, EFEMP1, ENPP2, EPDR1, F2, FAM3C, FBLN1, FN1, GC, GM2A, GOT1, GPI, GSN, HEXB, IGF2, IGFBP2, IGFBP4, IGFBP6, IL1RAP, LDHA, LGALS3BP, LSAMP, NBL1, NCAM1, NELL2, NME2, NPC2, NPPC, NPTX1, NRCAM, NTM, PAM, PIK3IP1, PKM, PLTP, PSAP, PTGDS, PVALB, QSOX1, RNASE4, SCG5, SELENOP, SEMA7A, SERPIND1, SERPING1, SEZ6L2, SOD1, SOD3, SPARC, SPARCL1, SPOCK1, SPOCK2, SPP1
Column: 40478_2022_1398_MOESM7_ESM.xlsx-All_proteins-Unnamed_2

Genes (29): AMBP, ANXA2, ANXA5, APOA1, APOA2, APOA4, C3, CA1, CA2, CKM, F12, FGA, GPX3, HPX, HRG, ITIH1, ITIH4, JCHAIN, KLKB1, KNG1, LUM, MB, SELENBP1, SERPINA6, SERPINF2, THY1, TPM2, TPT1, VIM
Column: 40478_2022_1398_MOESM7_ESM.xlsx-All_proteins-Unnamed_3

Genes (26): ACO2, ACP1, AK1, ANXA6, ARHGDIA, ATP2A1, ATP5F1A, ATP5F1B, BPGM, CALM3, CKMT2, CS, GPX1, GSTM1, IDH2, LMNA, MYH1, MYH4, MYL1, PFKM, PHPT1, PRDX5, PTMA, TPPP3, TUBA4A, VCP
Column: 40478_2022_1398_MOESM7_ESM.xlsx-All_proteins-Unnamed_5

Genes (390): A4GALT, ABCB9, ABHD14A, ACAN, ACE, ACOT12, ACVR1B, ADAMDEC1, ADAMTS8, ADAMTSL3, ADGRB2, AHNAK, ALDH1A1, AMY1A, AMY2A, AMY2B, ANPEP, ANXA1, APCS, APMAP, APOC1, APOC2, APOC3, ARHGEF18, ASAH1, ATF6B, ATP1A2, ATP1A3, B3GAT3, B3GNT9, B4GALNT1, BCKDK, BDNF, BGN, BST1, C1GALT1, C1QA, C1QB, C1QC, C1QL3, C1QTNF1, C1QTNF3, C1RL, C2, C4BPA, CA10, CALML5, CALU, CALY, CAP1, CAPG, CARTPT, CAT, CBLN4, CBR3, CCDC40, CCER2, CCL14, CD248, CD46, CD5L, CD74, CD9, CD93, CD99, CDH1, CDH11, CDH12, CDH22, CDH5, CDH6, CDH8, CDH9, CEL, CEMIP, CETP, CFB, CFHR1, CFHR3, CFP, CHMP4A, CHST3, CHST8, CLIC1, CLUL1, CNTN5, CNTN6, CNTNAP5, COL12A1, COL21A1, COL28A1, COL2A1, COL4A1, COL4A2, COL4A5, COL5A1, COMP, CPB2, CPM, CPVL, CPXM1, CPXM2, CRABP1, CREG1, CRHBP, CSMD2, CSPG5, CST6, CTSC, DCBLD2, DCC, DDTL, DEFA1, DEFA3, DES, DLK2, DLST, DMKN, DSC1, DSC3, DSP, EDN3, EFNB3, EGFR, EHBP1L1, EIF4B, EIF4G3, EMILIN2, EMILIN3, ENG, ENPP5, ENTPD6, EPHB3, ERBB3, ERLEC1, EXT2, EXTL1, F13A1, F13B, F9, FABP4, FABP5, FAH, FAM171A1, FAM174A, FBN1, FBN2, FCN3, FLNA, FOLR1, FOLR3, FRRS1L, FUCA1, FUCA2, FURIN, GALNT1, GALNT16, GALNT5, GALNTL6, GANAB, GASK1A, GFRA3, GINM1, GNAS, GOLIM4, GPNMB, GPR37L1, GPX5, GPX6, H2AC1, H2AC11, H2AC12, H2AC14, H2AC18, H2AC20, H2AC21, H2AC25, H2AC4, H2AC6, H2AC7, H2AJ, H2AX, H2AZ1, H2AZ2, H2BC1, H2BC11, H2BC12, H2BC12L, H2BC13, H2BC14, H2BC15, H2BC17, H2BC18, H2BC21, H2BC26, H2BC3, H2BC5, H2BC9, H4C1, HABP2, HAPLN2, HAPLN4, HBA1, HBB, HBD, HBG1, HBG2, HBZ, HFE, HLA-DPB1, HLA-DRB1, HLA-G, HPR, HSP90AA1, HSPA6, HSPB1, ICAM1, IGF2R, IGFALS, IGFBP7, IGFBPL1, IGLL1, IL1RAPL1, IL6R, INPP5D, ITGB1, ITGBL1, ITM2A, ITM2C, JAG1, JUP, KIAA0319, KIAA0319L, KIT, KLK11, KLK7, KRT14, KRT17, KRT6A, KRT6C, LAMA1, LBP, LDLRAD3, LGMN, LILRA2, LRP1B, LRP8, LRRN1, LRRTM2, LYVE1, MAN1B1, MANF, MASP2, MDGA1, MDGA2, MDK, MDN1, MERTK, MESD, METRN, METTL18, MFGE8, MFRP, MMP17, MRC1, MSLN, MSTN, MXRA7, MYOC, MYRF, NAGA, NGFR, NHLRC3, NPTX2, NPY, NQO2, NUCB2, OLFML1, OLFML2A, OPTN, ORM2, OXT, PANX2, PCDHGA11, PCDHGA12, PCDHGA7, PCDHGC5, PCP4, PCSK1, PCSK2, PCSK9, PDGFB, PDGFRB, PDIA4, PDYN, PIP, PLA2G15, PLD5, PLGLB1, PLGLB2, PLXNA1, PNOC, POMC, PON1, PPT1, PRAP1, PRELP, PRG4, PROC, PROCR, PROZ, PRPH, PRRG1, PRSS23, PTGR3, PTPRK, PTPRN, PTPRT, RECK, RNASE2, RNASE3, RTBDN, RTN4RL2, S100A4, S100A6, S100A7, S100A7A, S100A8, S1PR1, SAA1, SAA2, SCUBE1, SELENOM, SELENON, SEMA3F, SEMA6A, SERPINA10, SERPINA4, SERPINB1, SHISA8, SLC39A12, SLITRK5, SPINT1, SPON2, SPRN, SQSTM1, SRGN, SST, ST6GALNAC1, STAB1, STC2, STMN3, SUN3, SYT11, SYT4, TAC1, TAFA2, TATDN1, TGM4, TIE1, TLL1, TMED4, TMEM178A, TMEM245, TOLLIP, TPBG, TPM1, TPP1, TRHDE, TRIM3, TTLL6, TUBA1A, TUBA1B, TUBA1C, TXNDC5, UACA, UBE2L3, UIMC1, ULBP2, UNC5B, UQCC4, VNN1, VSTM2B, VWF, WSCD1, WSCD2, XAB2, XPNPEP1, YWHAQ, ZNF648
Column: 40478_2022_1398_MOESM7_ESM.xlsx-All_proteins-Unnamed_6

Genes (946): A1BG, ABCA2, ABI3BP, ACACA, ACHE, ACP2, ACTA2, ACTB, ACTBL2, ACTC1, ACTG2, ACYP1, ACYP2, ADA2, ADAM10, ADAM11, ADAM15, ADAM22, ADAM23, ADAM9, ADAMTS1, ADAMTS2, ADAMTS4, ADAMTSL2, ADCYAP1, ADGRB1, ADGRB3, ADGRL1, ADGRL3, ADIPOQ, ADIRF, ADM, AEBP1, AGA, AGRN, AJAP1, AKR1A1, AKR1B1, ALCAM, ALDOB, ALDOC, ANG, ANGPTL2, ANGPTL7, ANTXR1, AP1B1, AP2A2, AP2B1, APOB, APOF, APOL1, APOM, AQP4, ARMH4, ARSA, ART3, ASPH, ASTN1, ATOX1, ATP1B1, ATP1B2, ATP6AP2, ATRN, AXL, B3GALNT1, B3GNT2, B4GALT1, B4GALT5, B4GAT1, BASP1, BCAM, BCHE, BGLAP, BLMH, BMP1, BMP6, BMPR2, BPNT2, BSG, BTD, C11orf87, C16orf89, C1QTNF4, C1QTNF5, C1R, C1S, C1orf56, C4A, C4BPB, C5, C6, C7, C8A, C8B, C8G, C9, CA11, CA4, CACHD1, CACNA2D1, CACNA2D2, CACNA2D3, CADM1, CADM2, CADM3, CADM4, CALB1, CALB2, CALCA, CALM1, CAMK2A, CAMK2B, CAMK2D, CAMK2G, CANT1, CANX, CBLN1, CBLN2, CBLN3, CBR1, CCDC126, CCK, CCN2, CD109, CD14, CD163, CD200, CD320, CD44, CD55, CD58, CD59, CD81, CD99L2, CDH10, CDH13, CDH15, CDH18, CDH20, CDH23, CDH3, CDH4, CDH7, CDKL1, CELSR2, CEND1, CENPF, CFHR2, CGREF1, CHAD, CHI3L1, CHI3L2, CHID1, CHIT1, CHRD, CHRDL1, CHST10, CHST15, CLASRP, CLEC11A, CLIC4, CLMP, CLN5, CLSTN2, CLSTN3, CLUH, CNDP1, CNPY2, CNR1, CNTFR, CNTN3, CNTN4, CNTNAP2, CNTNAP4, COL14A1, COL15A1, COL18A1, COL3A1, COL6A1, COL6A2, COL6A3, COLEC12, CORO1A, COTL1, CPAMD8, CPB1, CPD, CPLX2, CPN1, CRB2, CRELD1, CRIP1, CRISP3, CRISPLD1, CRTAC1, CRYM, CSF1, CSF2RA, CSPG4, CSTA, CSTB, CTBS, CTHRC1, CTNNB1, CTSF, CTSH, CTSK, CTSO, CTSV, CUTA, CXADR, CXCL12, CXCL14, CXCL16, CYRIB, CYTL1, DAG1, DCD, DDAH1, DDAH2, DDB1, DDR1, DDT, DGCR2, DHRS9, DIPK1C, DIPK2B, DISP3, DLD, DMXL2, DNAAF1, DNAH5, DNAJC3, DNASE2, DNER, DOCK10, DPP10, DPP6, DPP7, DPT, DPYSL2, DRAXIN, DSC2, DSG2, DTD1, ECM2, ECRG4, EDIL3, EFCAB14, EFEMP2, EFNA1, EFNA3, EFNA5, EFNB1, EFNB2, EGLN2, ELN, EMILIN1, ENDOD1, ENO2, ENPP4, ENPP6, EPHA10, EPHA4, EPHA5, EPHA7, EPHB2, EPHB6, ERAP1, ERAP2, ERBB4, ERP44, ESAM, EXOC3L4, EXT1, EXTL2, F10, F11, FABP7, FAIM2, FAM171B, FAM20A, FAM20C, FAM234B, FAP, FAT2, FBLN2, FBLN5, FBLN7, FCGBP, FCGR2A, FCGR2C, FCGR3A, FCGR3B, FGD1, FGFR1, FGFR2, FGFR3, FGL2, FITM1, FKBP1A, FKBP2, FLNC, FOLR2, FRMPD1, FRZB, FSCN1, FSTL1, FSTL3, FSTL4, FSTL5, FTH1, FUT8, FXYD6, FZD2, FZD7, GAA, GABARAPL2, GALC, GALNS, GALNT10, GALNT13, GALNT15, GALNT17, GALNT18, GALNT2, GALNT6, GALNT7, GAP43, GAPDHS, GAS6, GASK1B, GBA1, GDA, GDF11, GDI1, GDI2, GFRA2, GGCT, GGH, GGT7, GLDN, GLG1, GLOD4, GLRX, GMFB, GMFG, GNPTG, GNRH1, GNS, GOLM1, GOLM2, GOT2, GPC1, GPC4, GPC5, GPR158, GPR37, GPRC5B, GRB2, GRIA2, GRIA4, GRP, GSR, GSS, GSTO1, GZMH, HAVCR2, HBEGF, HDHD2, HEG1, HEPACAM, HEXA, HGFAC, HJV, HK1, HLA-DQA2, HLA-DRA, HPRT1, HS6ST1, HS6ST2, HS6ST3, HSP90B1, HSPA13, HSPA1A, HSPA2, HSPA9, HSPE1, HSPG2, HTRA1, HYAL1, HYI, HYOU1, ICAM2, ICAM5, ICOSLG, IDH1, IDS, IFI30, IFNAR1, IFNAR2, IGF1, IGFBP3, IGFBP5, IGLL5, IGLON5, IGSF1, IGSF21, IGSF8, IL18BP, IL6ST, IMPA1, ING2, INHBB, ISLR, ISLR2, ITGA7, ITIH3, ITIH5, ITM2B, JAM2, JAM3, KCTD12, KDM2A, KIAA1549L, KITLG, KLK10, KLK6, KRT1, KRT10, KRT12, KRT16, KRT18, KRT2, KRT222, KRT24, KRT25, KRT26, KRT27, KRT28, KRT31, KRT4, KRT5, KRT6B, KRT71, KRT73, KRT74, KRT9, L1CAM, LAIR1, LAIR2, LAMA2, LAMA4, LAMA5, LAMB1, LAMB2, LAMC1, LAMC3, LAMP1, LAMP2, LAMP5, LCAT, LCN2, LCP1, LDHAL6A, LDHC, LFNG, LGALS3, LGI1, LILRB4, LINGO1, LIPA, LMAN1, LMAN2, LOC102723407, LOC102724971, LOX, LPL, LRIG2, LRP1, LRP11, LRRC4, LRRC4B, LRRTM4, LRTM2, LSR, LTA4H, LTBP1, LTBP2, LTBP3, LTBP4, LTF, LYNX1, LYZ, MAG, MAN1A1, MAN1A2, MAN1C1, MAN2A1, MAN2A2, MAN2B2, MANBA, MANEAL, MANSC1, MAPK1, MAPT, MARCKS, MASP1, MATN2, MCAM, MEGF10, MEGF8, MEGF9, MELTF, METRNL, MFAP4, MGAT1, MGAT2, MGAT3, MGAT5, MGP, MIA, MIA3, MINPP1, MLEC, MMP11, MMP14, MMP2, MMP7, MMRN2, MOG, MPZ, MRC2, MSN, MST1, MT1A, MT1B, MT1E, MT1F, MT1G, MT1H, MT1M, MT1X, MT2A, MT3, MXRA8, MYDGF, NAGLU, NAXE, NCAM2, NCAN, NCMAP, NCSTN, NDRG2, NDRG4, NDST1, NECTIN1, NECTIN2, NEDD8, NEFL, NEGR1, NELL1, NENF, NEO1, NETO1, NEU1, NFASC, NICOL1, NID1, NID2, NLGN1, NLGN2, NLGN3, NLGN4X, NLGN4Y, NME1, NOTCH2, NOTCH3, NPDC1, NPEPPS, NPM1, NPTN, NRG3, NRGN, NRN1, NRP1, NRP2, NRXN1, NRXN2, NRXN3, NSF, NSG1, NTNG1, NTRK2, NTRK3, NUDC, NUTF2, NXPH1, NXPH4, OAF, OLFM1, OLFM2, OLFML3, OMD, OMG, OPCML, OR2AG1, OR2AG2, OSMR, OVCH2, P4HB, PALM, PALM2AKAP2, PAMR1, PAPLN, PBXIP1, PCDH1, PCDH10, PCDH17, PCDH7, PCDH8, PCDH9, PCDHA12, PCDHA13, PCDHA3, PCDHA4, PCDHA5, PCDHA6, PCDHA7, PCDHA8, PCDHA9, PCDHAC2, PCDHGC3, PCMT1, PCOLCE, PCSK5, PCSK6, PCYOX1, PDGFA, PDGFD, PDIA6, PEA15, PEBP4, PEPD, PGAM4, PGK2, PGLS, PGLYRP2, PGM1, PGRMC1, PGRMC2, PHLDB3, PI16, PIANP, PIGR, PILRA, PITHD1, PKDCC, PLA1A, PLBD2, PLD3, PLD4, PLEKHB1, PLOD1, PLOD3, PLS1, PLXDC1, PLXDC2, PLXNA2, PLXNA4, PLXNB1, PLXNB2, PLXNB3, PMP2, PODXL2, POFUT4, POMGNT1, PON3, POSTN, POTEE, POTEF, POTEI, POTEJ, PPBP, PPIAL4A, PPIAL4C, PPIAL4D, PPIAL4E, PPIAL4G, PPIB, PPIC, PPP1R1B, PPP5C, PRCP, PRDX4, PREP, PRKAR1A, PRKCSH, PRNP, PROS1, PRRT2, PRRT3, PRSS1, PRSS2, PSAT1, PTN, PTPRD, PTPRF, PTPRG, PTPRJ, PTPRM, PTPRR, PTPRS, PTPRZ1, PVR, QDPR, QPCT, QSOX2, RAB1A, RAB1B, RAB35, RAD23B, RARRES2, RBP3, RCN1, RCN2, RELN, RELT, RGMA, RGMB, RIDA, RMDN3, RNASE1, RNASE6, RNASET2, RNF13, RNF139, ROBO1, ROBO2, ROBO4, RPS27A, RTN1, RTN4R, RTN4RL1, S100A1, S100B, SAA4, SBSN, SCGB1A1, SCN2B, SCN3B, SCN4B, SCRG1, SCUBE2, SDF4, SEC62, SEL1L, SELENOF, SELL, SELPLG, SEMA3A, SEMA3B, SEMA3C, SEMA3G, SEMA4B, SEMA4C, SEMA4D, SEMA6B, SEMA6C, SEMA6D, SERPINA1, SERPINA3, SERPINA5, SERPINA7, SERPINB6, SERPINE2, SERPINI1, SEZ6, SEZ6L, SF3A1, SFRP4, SGCE, SH3BGRL, SH3BGRL3, SHBG, SHH, SHISA4, SHISA5, SHISA6, SHISA7, SIAE, SIGLEC14, SIGLEC5, SIL1, SIRPA, SIRPB1, SIRPG, SKP1, SLC34A3, SLC38A10, SLC39A10, SLC3A2, SLC5A5, SLC6A1, SLIT1, SLITRK1, SLITRK3, SLITRK4, SLPI, SMOC1, SMPD1, SMPDL3A, SMPDL3B, SNCA, SNCB, SNCG, SNED1, SOD2, SORCS1, SORCS2, SORCS3, SORL1, SORT1, SPINK1, SPINK6, SPINT2, SPOCK3, SPON1, SPRING1, SRPX, SSC5D, ST13, ST6GAL2, ST8SIA3, ST8SIA5, STK31, STMN1, STMN2, STMN4, STX12, STX1B, STYK1, SULF2, SUMO2, SUMO3, SUMO4, SUSD5, SYT1, SYT2, SYT7, TAC3, TAFA1, TAFA5, TAGLN, TAGLN3, TALDO1, TBCA, TEX15, TFPI, TFRC, TGFBI, TGFBR2, TGFBR3, TGOLN2, THBS1, THBS2, THBS4, TIMP1, TIMP2, TIMP4, TK2, TMCC1, TMED7, TMEFF1, TMEM132A, TMEM132B, TMEM132C, TMEM132D, TMEM132E, TMEM25, TMEM59L, TMPRSS13, TMPRSS5, TMSB10, TMSB4Y, TNC, TNFRSF12A, TNFRSF1A, TNFRSF21, TNNC2, TNR, TNXB, TPD52, TPST1, TREM2, TRIL, TSKU, TTN, TWSG1, TXN, TXNDC17, TYRO3, UBA52, UBB, UBE2N, UBE2V1, UBE2V2, UBQLN1, UBQLN2, UBQLN4, UCHL1, UGT8, UNC5C, UNC5D, USH2A, VAMP1, VAMP2, VAMP3, VAPA, VAPB, VASN, VAT1L, VCAM1, VCAN, VCL, VIT, VMO1, VSIG4, VSTM2A, VWA1, VWA7, VWC2, WBP2, WDR1, WDR11, WFDC1, WFDC2, WFIKKN1, WFIKKN2, XXYLT1, XYLT1, YIPF3, YWHAB, YWHAH, YWHAZ, ZP2
Column: 40478_2022_1398_MOESM7_ESM.xlsx-All_proteins-Unnamed_7

Genes (47): ACTA1, ACTG1, BPGM, CALR, CFL1, CKB, CLEC3B, COL1A1, COL1A2, CPE, ENO1, FABP3, FMOD, GAPDH, GLO1, GPX3, GRN, GSTP1, HSPA5, HSPA8, LDHB, LGALS1, MDH1, MDH2, MIF, NUCB1, OGN, PARK7, PCSK1N, PDIA3, PEBP1, PFN1, PGAM1, PGK1, PPIA, PRDX1, PRDX2, PRDX6, PZP, THY1, TMSB4X, TPI1, TPPP3, TPT1, UBC, YWHAE, YWHAG
Column: 40478_2022_1398_MOESM7_ESM.xlsx-All_proteins-Unnamed_8

Genes (26): AFM, ALB, APOH, AZGP1, BLVRB, C4B, CA3, CFH, CFI, CP, CTSA, F2, F5, FETUB, FHL1, GC, GPLD1, MAN2B1, PENK, PGAM2, PLG, RBP4, SERPIND1, TF, TTR, VTN
Column: 40478_2022_1398_MOESM7_ESM.xlsx-All_proteins-Unnamed_9

Genes (90): A2M, AGT, ALDOA, APLP1, APLP2, APOD, APOE, APP, ATP6AP1, B2M, BCAN, CDH2, CFD, CHGA, CHGB, CHL1, CLSTN1, CLU, CNTN1, CNTN2, COCH, CPQ, CSF1R, CST3, CTSB, CTSD, CTSL, CTSS, CTSZ, CYCS, DBI, DKK3, ECM1, EFEMP1, ENPP2, EPDR1, FAM3C, FBLN1, FN1, GM2A, GOT1, GPI, GSN, HEXB, IGF2, IGFBP2, IGFBP4, IGFBP6, IL1RAP, LDHA, LGALS3BP, LSAMP, LY6H, NBL1, NCAM1, NELL2, NME2, NPC2, NPPC, NPTX1, NPTXR, NRCAM, NTM, PAM, PIK3IP1, PKM, PLTP, PSAP, PTGDS, PTPRN2, PVALB, QSOX1, RNASE4, SCG2, SCG3, SCG5, SELENOP, SEMA7A, SERPINF1, SERPING1, SEZ6L2, SOD1, SOD3, SPARC, SPARCL1, SPOCK1, SPOCK2, SPP1, TCN2, VGF
Column: 40478_2022_1398_MOESM7_ESM.xlsx-All_proteins-Unnamed_10

Genes (39): AHSG, AMBP, ANXA2, ANXA5, APOA1, APOA2, APOA4, ARHGDIA, C3, CA1, CA2, CKM, CPN2, DCN, F12, FGA, FGB, FGG, HP, HPX, HRG, ITIH1, ITIH2, ITIH4, JCHAIN, KLKB1, KNG1, LRG1, LUM, MB, ORM1, PHPT1, SELENBP1, SERPINA6, SERPINC1, SERPINF2, TKT, TPM2, VIM
Column: 40478_2022_1398_MOESM7_ESM.xlsx-All_proteins-Unnamed_11

Genes (22): ACO2, ACP1, AK1, ANXA6, ATP2A1, ATP5F1A, ATP5F1B, CALM3, CKMT2, CS, GPX1, GSTM1, IDH2, LMNA, MYH1, MYH4, MYL1, PFKM, PRDX5, PTMA, TUBA4A, VCP
Column: 40478_2022_1398_MOESM7_ESM.xlsx-All_proteins-Unnamed_13

Genes (409): A1BG, A4GALT, ABCB9, ABI3BP, ACACA, ACAN, ACOT12, ACP2, ACTN1, ADAMDEC1, ADAMTS3, ADAMTSL3, ADIPOQ, ADIRF, AKR1B1, AKR1B15, AMY1A, AMY2A, AMY2B, ANG, ANGPTL6, ANPEP, ANXA1, APCS, APMAP, APOB, APOC1, APOC2, APOC3, APOF, APOL1, APOM, AQP1, ASAH1, ASTN1, ATP1A2, BAMBI, BGN, C1GALT1, C1QTNF1, C1RL, C2, C4BPA, C4BPB, C5, C6, C8A, C8G, C9, CA10, CALU, CAPG, CAT, CBR1, CBR3, CCL14, CD248, CD302, CD46, CD58, CD5L, CD74, CD81, CD82, CD9, CD93, CD99, CDH1, CDH12, CDH5, CEL, CETP, CFB, CFHR1, CFHR2, CFHR3, CFP, CHI3L2, CHMP4A, CHST7, CHST8, CLIC1, COL12A1, COL21A1, COL28A1, COL4A1, COL4A5, COL5A1, COMP, CPAMD8, CPB2, CPM, CPN1, CPVL, CPXM1, CPXM2, CRB2, CRHBP, CRISP3, CSPG4, CSRP1, CST6, CSTA, CTHRC1, CTNNB1, CTSC, DCBLD2, DCD, DEFA1, DEFA3, DES, DISP1, DMKN, DMXL2, DNAAF1, DOCK10, DPP3, DSC3, DSP, EDN3, EEF1A1, EGLN2, EIF4G3, ELFN2, ENG, EPHA6, EPHB2, EPHB3, ERBB3, ERLEC1, ESD, EXT1, EXT2, F11, F13A1, F13B, F9, FABP4, FABP5, FAM171A1, FAM20B, FAM234B, FAM241B, FAT1, FBN2, FCGR3B, FCGRT, FCN3, FERMT3, FLNA, FOLR1, FUCA1, FUCA2, FURIN, FXYD6, FZD2, FZD7, GALNT1, GALNT5, GASK1A, GFRA3, GNAS, GNB3, GNRH1, GPNMB, GRB2, GRP, GSE1, H2AC1, H2AC11, H2AC12, H2AC14, H2AC18, H2AC20, H2AC21, H2AC25, H2AC4, H2AC6, H2AC7, H2AJ, H2AX, H2AZ1, H2AZ2, H4C1, HABP2, HAPLN2, HBA1, HBB, HBD, HBEGF, HBG1, HBG2, HBZ, HGFAC, HLA-DPB1, HLA-DQA2, HLA-DRA, HLA-DRB1, HPR, HS6ST1, HSP90AA1, HSPA6, HSPB1, HYI, ICAM1, ICAM2, IDH1, IGFALS, IGFBP7, IGFBPL1, IGLL1, IGLL5, IGSF1, ING2, ITGBL1, ITIH3, ITM2C, JUP, KLK10, KLK11, KRT1, KRT10, KRT12, KRT14, KRT16, KRT17, KRT18, KRT2, KRT222, KRT24, KRT25, KRT27, KRT28, KRT5, KRT6A, KRT6B, KRT6C, KRT71, KRT73, KRT74, KRT9, LAMA4, LAMC3, LBP, LCN2, LGMN, LILRA2, LINGO3, LIPA, LOC102723407, LOC102724971, LPA, LSR, LTBP3, LTBP4, LTF, LYZ, MANF, MASP2, MATN2, MATN3, MDGA1, MDK, MDN1, MELTF, METRN, METRNL, METTL18, MFAP2, MIA, MMP17, MSN, MST1, MYH9, MYL6, MYOC, MYRF, NAF1, NCMAP, NDST1, NECTIN2, NGFR, NHLRC3, NLGN3, NOMO1, NOMO2, NOMO3, NOTCH3, NPY, NQO2, NRG3, OPTN, ORM2, OSCAR, PANX2, PCDHGB7, PCSK9, PDE3A, PDYN, PGD, PGLYRP2, PHF21B, PLBD2, PLGLB1, PLGLB2, PLXNA1, PON1, PON3, POSTN, PPBP, PPM1L, PPT1, PRAP1, PRG2, PRKAR1B, PROCR, PROZ, PRPH, PRPS1, PRPS2, PRRG1, PSAT1, PTGR3, PTPRK, PTPRM, RBP3, RECK, RNH1, RTBDN, S100A4, S100A6, S100A7, S100A7A, S100A8, S1PR1, SAA4, SBSN, SCGB1A1, SDC4, SELENOM, SELENON, SELL, SERPINA1, SERPINA10, SERPINA3, SERPINA4, SERPINA5, SERPINA7, SERPINB1, SHBG, SHH, SHISA8, SIL1, SLC24A4, SLC5A5, SLC6A1, SLC6A11, SMPD1, SMPDL3B, SORL1, SPINK1, SPINT1, SPRN, SPTA1, SRGN, ST3GAL6, STAB1, STC2, STMN3, SUN3, TAC1, TFRC, TGM4, THBS1, TLL1, TLN1, TMED4, TNC, TNFSF8, TNNI3K, TPM1, TPM4, TPP1, TRIM3, TSKU, TTN, TUBA1A, TUBA1B, TUBA1C, TUBA3C, TUBA3E, TUBB2A, TUBB2B, TWF2, TXNDC17, TXNDC5, UACA, UIMC1, UNC5B, VCL, VLDLR, VMO1, VNN1, VWF, WDR1, XAB2, XYLT1, YWHAQ, ZNF648
Column: 40478_2022_1398_MOESM7_ESM.xlsx-All_proteins-Unnamed_14

Paper: PMC9254429 (part 1 of 4)
